Paper: PMC12764707
Source: Rummagene, which extracts columns of genes from supplementary tables. Genes are given as human symbols even where the study used another organism, and not in the table's order.

Column: 12672_2025_3144_MOESM2_ESM.docx-0-Common_name
Genes (103): ABCB1, ABCC1, ABCG2, ACHE, ADORA1, ADORA2A, AHR, AKR1A1, AKR1B1, AKR1B10, AKR1C1, AKR1C2, AKR1C3, AKR1C4, AKT1, ALK, ALOX12, ALOX15, ALOX5, AMY1A, APP, AR, ARG1, AURKB, AVPR2, AXL, BACE1, CA1, CA12, CA13, CA14, CA2, CA3, CA4, CA5A, CA6, CA7, CA9, CAMK2B, CCNB1, CCNB2, CCNB3, CD38, CDK1, CDK2, CDK5, CDK5R1, CDK6, CFTR, CSNK2A1, CXCR1, CYP19A1, CYP1B1, DAPK1, DRD4, EGFR, ESR1, ESR2, ESRRA, F2, FLT3, GLO1, GPR35, GRK6, GSK3B, HSD17B1, HSD17B2, IGF1R, KDM4E, KDR, MAOA, MET, MMP12, MMP13, MMP2, MMP3, MMP9, MPO, NEK2, NEK6, NOX4, NUAK1, PARP1, PFKFB3, PIK3R1, PIM1, PKN1, PLA2G1B, PLG, PLK1, PTGS2, PTK2, PTPRS, PYGL, SRC, SYK, TERT, TNKS, TNKS2, TOP1, TTR, TYR, XDH

Column: 12672_2025_3144_MOESM3_ESM.docx-0-Gene_Name
Genes (58): ACTA1, ADM, ANKRD37, AQP10, ATP2B2, AXL, BNIP3L, CA9, CCN1, CEMIP, CFAP96, CHST15, CXCL2, CYP1A1, DUSP5, EDN1, EGLN3, FAM110C, FAM13A, FITM1, FSBP, FZD7, GNMT, GPAM, HAVCR1, HK1, IGFN1, KLHDC7B, MT1G, MT1X, P2RX1, PAEP, PDK1, PFKFB3, PFKFB4, PPFIA4, PRELID2, PTCHD4, PTPRN2, RASSF5, RIMKLA, RNF183, SCGN, SERPINE1, SLC28A1, SLC2A3, SLC2A5, SLC51B, STAR, TBX15, TMEM45A, TNFSF15, TNS1, TRAF5, TUBB1, UGT1A1, UNC93A, VWF
